Paper: PMC9056882
Source: Rummagene, which extracts columns of genes from supplementary tables. Genes are given as human symbols even where the study used another organism, and not in the table's order.

Column: RA-010-D0RA07301F.nxml--Unnamed_5; RA-010-D0RA07301F.nxml--Compounds_1
Caption: The insecticidal activities of synthesized compounds against P. xylostella are shown in **Table 3**  Insecticidal activities of title compounds against P. xylostellaF1F2F3F4F5F6F7F8F9F10G1G2G3G4G5G6G7G8G9G10G11G12G13G14G15G16Avermectin
Genes (16): F10 BAG6 F3 F2 C6orf47 F7 F5 F8 ATP5PF MSH5 PPT2 GPANK1 PRB3 WHR1 F9 CLIC1
